Paper: PMC8068566
Gene lists read by software from the paper's tables and supplementary files (Rummagene). Names were converted to human gene symbols, whatever the organism studied; row order is not kept.

Column: NIHMS1631212-supplement-1631212_SuppTables.xlsx-Table_S8-ensg
Caption: were estimated using the Linkage Disequilibrium Score Regression (LDSC) method (Figs. 1 and S2, **Tables S1**)
Genes (203): ACO1 ACTA1 ACVR1B ACVRL1 ADM ADTRP AGBL2 AKAP7 AMPD3 ANKK1 AREL1 ARHGAP15 ARHGAP27 ARHGEF10L ARL17A ARL17B ARVCF BAIAP2 BHLHE22 BLK C1QTNF4 C8orf74 CACNA1E CDCA7L CELF1 CELF4 CHADL CHCHD5 CLDN17 CLDN23 CLUH CNTN5 COL19A1 COMT CRB1 CRHR1 CTSB CTTNBP2 CYP7B1 DCC DEFB130A DEFB134 DEFB135 DEFB136 DEMA1 DENND1B DESI1 DIMT1 DLST DMAP1 DOCK3 DOCK8 DRD2 DYRK1A EIF4E3 ELP4 EMX2 EP300 EPB41L2 ERI1 ERI3 FAM167A FAM180B FAM86B1 FANCL FARP1 FCF1 FDFT1 FGF14 FNBP4 GATA4 GLIS3 GNG12 GPR27 GSDME H1-5 H2AC13 H2BC13 H2BC15 H3C12 H4C11 HS6ST3 INPP5D IPO11 ITPR1 KANSL1 KBTBD4 KCNC2 KCTD10 KIF2A KLF17 KLF7 KLHL2 L3MBTL2 LINGO1 LMTK1 LRRC37A LRRC37A2 LRRC70 MAPT MBD2 MDFIC MFHAS1 MICAL2 MMAB MMRN1 MSL2 MSRA MTCH2 MTMR9 MVK MYBPC3 MYO1H MYPOP NANOS2 NCK1 NCOA5 NDUFS3 NEIL2 NEU2 NOS1 NOVA2 NSF NTN1 NUP160 NUPR2 OR2B2 PAFAH1B1 PAX6 PCCB PEBP1 PELI1 PHF5A PINX1 PKP4 PLEKHM1 POLR1B PPP2R3A PRDM11 PROK2 PROX2 PRSS55 PSMC3 PTCH1 PTPMT1 PTPN14 PWWP2B RAD54L2 RANGAP1 RAPSN RBFOX1 RGPD8 RIGI RP1L1 RPA3 RPS6KL1 RUSC2 SAMD13 SANBR SBF2 SLC12A5 SLC19A3 SLC35G5 SLC39A13 SLC7A11 SMLR1 SNAP25 SNCA SOX7 SPI1 SPPL2C STAG1 STH STK24 STX8 SUDS3 SYNE3 SYT13 TANGO2 TAOK3 TCF4 TCF7L2 TEF TENM3 TEX264 TLR4 TMEM163 TMEM192 TNKS TTL UBE3B UMAD1 UNC13B USP34 VRK2 WNT3 XKR6 XPO1 XRCC6 YLPM1 ZC3H7B ZNF184 ZNF391

Column: NIHMS1631212-supplement-1631212_SuppTables.xlsx-Table_S8-symbol; NIHMS1631212-supplement-1631212_SuppTables.xlsx-Table_S8-HUGO
Caption: were estimated using the Linkage Disequilibrium Score Regression (LDSC) method (Figs. 1 and S2, **Tables S1**)
Genes (214): ACO1 ACTA1 ACVR1B ACVRL1 ADM ADTRP AGBL2 AKAP7 AMPD3 ANKK1 AREL1 ARHGAP15 ARHGAP27 ARHGEF10L ARL17A ARL17B ARVCF BAIAP2 BHLHE22 BLK C1QTNF4 C8orf74 CACNA1E CDCA7L CELF1 CELF4 CHADL CHCHD5 CKS1B CLDN17 CLDN23 CLUH CNTN5 COL19A1 COMT CRB1 CRHR1 CTSB CTTNBP2 CYP7B1 DCC DEFB130A DEFB134 DEFB135 DEFB136 DEMA1 DENND1B DESI1 DIMT1 DLST DMAP1 DOCK3 DOCK8 DRD2 DYRK1A EIF4E3 ELP4 EMX2 EP300 EPB41L2 ERI1 ERI3 FAM167A FAM180B FAM86B1 FANCL FARP1 FCF1 FDFT1 FGF14 FNBP4 GATA4 GLIS3 GNG12 GPR27 GSDME H1-5 H2AC13 H2AC14 H2AC15 H2AC16 H2AC17 H2BC13 H2BC14 H2BC15 H2BC17 H3C10 H3C11 H3C12 H4C11 H4C13 HS6ST3 INPP5D IPO11 ITPR1 KANSL1 KBTBD4 KCNC2 KCTD10 KIF2A KLF17 KLF7 KLHL2 L3MBTL2 LINGO1 LMTK1 LRRC37A LRRC37A2 LRRC70 MAPT MBD2 MDFIC MFHAS1 MICAL2 MMAB MMRN1 MSL2 MSRA MTCH2 MTMR9 MVK MYBPC3 MYO1H MYPOP NANOS2 NCK1 NCOA5 NDUFS3 NEIL2 NEU2 NOS1 NOVA2 NSF NTN1 NUP160 NUPR2 OR2B2 PAFAH1B1 PAX6 PCCB PEBP1 PELI1 PHF5A PINX1 PKP4 PLEKHM1 POLR1B PPP2R3A PRAG1 PRDM11 PROK2 PROX2 PRSS55 PSMC3 PTCH1 PTPMT1 PTPN14 PWWP2B RAD54L2 RANGAP1 RAPSN RBFOX1 RGPD8 RIGI RP1L1 RPA3 RPS6KL1 RUSC2 SAMD13 SANBR SBF2 SLC12A5 SLC19A3 SLC35G5 SLC39A13 SLC7A11 SMLR1 SNAP25 SNCA SOX7 SPI1 SPPL2C STAG1 STH STK24 STX8 SUDS3 SYNE3 SYT13 TANGO2 TAOK3 TCF4 TCF7L2 TEF TENM3 TEX264 TLR4 TMEM163 TMEM192 TNKS TTL UBE3B UMAD1 UNC13B USP34 VRK2 WNT3 XKR6 XPO1 XRCC6 YLPM1 ZC3H7B ZNF184 ZNF391

Column: NIHMS1631212-supplement-1631212_SuppTables.xlsx-Table_S11-ensg; NIHMS1631212-supplement-1631212_SuppTables.xlsx-Table_S11-symbol; NIHMS1631212-supplement-1631212_SuppTables.xlsx-Table_S11-HUGO
Caption: were estimated using the Linkage Disequilibrium Score Regression (LDSC) method (Figs. 1 and S2, **Tables S1**)
Genes (6): ARFGEF2 CACNA2D1 CSE1L DDX27 STAU1 ZNFX1
